Paper: PMC11674092
Source: Rummagene, which extracts columns of genes from supplementary tables. Genes are given as human symbols even where the study used another organism, and not in the table's order.

Column: 12866_2024_3692_MOESM2_ESM.docx-4-Gene_symbol
Genes (10): SELE, ICAM1, KCNH2, TYMS, NOS3, NTRK1, DHFR, NOS2, MAOB, AOC3
